Paper: PMC7901157
Source: Rummagene, which extracts columns of genes from supplementary tables. Genes are given as human symbols even where the study used another organism, and not in the table's order.

Column: medscimonit-27-e928352.nxml--Gene_expression
Caption: **Table 2**  Prognostic survival analysis of Hsp70 family genesHSPA1ALowHighHSPA1BHSPA1LHSPA2HSPA4HSPA4LHSPA5HSPA6HSPA8HSPA9HSPA12AHSPA12BHSPA13HSPA14HSPH1HYOU1
Genes (16): HSPA13, HSPA1B, HSPA2, HSPA5, HSPA14, HSPA1A, HSPH1, HSPA12A, HSPA9, HSPA6, HSPA12B, HYOU1, HSPA8, HSPA4, HSPA4L, HSPA1L
